Paper: PMC3876732
Source: Rummagene, which extracts columns of genes from supplementary tables. Genes are given as human symbols even where the study used another organism, and not in the table's order.

Column: v1.xml-Table_3-Gene
Genes (47): MACROH2A2, PRF1, PCBD1, TBATA, SLC25A16, REEP3, HNRNPH3, TSPAN15, KIFBP, NODAL, RUFY2, ATOH7, DNAJC12, NRBF2, PBLD, PPA1, DNA2, ADAMTS14, SRGN, HERC4, EIF4EBP2, TYSND1, AIFM2, SAR1A, TET1, CCAR1, HKDC1, CTNNA3, SIRT1, SGPL1, LRRTM3, PALD1, UNC5B, LRRC20, JMJD1C, DDX21, COL13A1, VPS26A, FAM241B, MYPN, SUPV3L1, NEUROG3, HK1, TACR2, DDX50, NPFFR1, STOX1
